Gene lists read by software from the paper's tables and supplementary files (Rummagene). Names were converted to human gene symbols, whatever the organism studied; row order is not kept.

Genes (23): ASPM, COL17A1, DCHS2, DHX35, EDAR, FREM1, KCTD15, MAFB, MBTPS1, PAX1, PAX3, PCDH15, PDE8A, PKDCC, PRDM16, PRKN, SMIM23, SOX9, SUPT3H, TBX15, TMEM163, TP63, WDR27
Column: fgene-09-00462.nxml--Genes
Caption: Table **2**  List of genes and SNP’s associated with normal variation ranked by chromosome position (GWAS)DCHS2PDE8ASCHIPASPMDLX6, DYNC1L1EDARHOXD1-MTX2WDR27PAX3TP63PABP1- C1L2A, HADC8TMEM163COL17A1PARK2OSR1-WDR35PAX9, SLC25A2, MIPOL1, FOXA1MAFBTRPC6,TBX15RPS12, EYA4FREM1HOXD clusterPKDCCC5orf50intergenicEPHB3, DVL3ZNF219, CHD8,SOX9BC039327/CASC17KCTD15PRDM16DHX35PAX1SUPT3H/RUNX2GSTM2, GNAI3, ALX3SUPT3HGL13RAB7A, ACAD9MBTPS1PCDH15

Paper: PMC6198798
